Paper: PMC4971739
Gene lists read by software from the paper's tables and supplementary files (Rummagene). Names were converted to human gene symbols, whatever the organism studied; row order is not kept.

Column: ijbsv12p1010s3.xls-Sheet1-Gene_name
Caption: Supplementary Data 2  Click here for additional data file
Genes (74): ACTC1 FHL1 EPS8 CALM1 SPARC TMSB10 FKBP1A LDHA MYBPC1 ROCK2 SIRT1 EEF2 TCAP SIX1 JAG1 COL3A1 B4GALT1 LAMA2 ARG2 NR2F2 DES AGL SOD1 GJA1 PSMC5 RCAN1 SUMO2 CA3 CRYAB COL1A2 ARF4 MYL1 ZDHHC17 MYOZ1 TMOD4 EZR TNNC2 SORBS1 THBS1 APP SUCLA2 SNTA1 ROCK1 SGCA MYOM1 FBN2 RYR1 TPM1 ARPC4 EIF1AX CALD1 PFN1 MYOM2 CKMT2 ACTA1 ATP2A1 ENO3 CAV1 PPP3CA MYBPC2 MYL11 CNN3 CAPZB PDLIM3 GAPDH PDK4 IGFBP7 BCL6 ANKRD2 TMOD1 F2R RPS15 DHCR24 TNNT1

Column: ijbsv12p1010s3.xls-Sheet1-Gene
Caption: Supplementary Data 2  Click here for additional data file
Genes (94): PFN1 LDHA MYL11 ACTN2 CA3 RYR1 ZDHHC17 ACTA1 F2R MYL4 CALD1 FBN2 ARF4 DHCR24 TNNC2 ROCK1 TPM1 IGFBP7 CALM1 TTN CRYAB MYBPC2 CKMT2 TMOD1 SORBS1 ARG2 SIX1 EIF1AX ACTC1 APP SOD1 TUBB2B FKBP1A THBS1 PDK4 AGL CAPZB RCAN1 BCL6 GAMT ATP2A1 MYL1 TMSB10 SUMO2 SIRT1 TRDN PSMC5 ROCK2 KLHL41 YBX3 CAV1 LAMA2 TNNT1 COL3A1 CNN3 MEOX2 JAG1 DES SNTA1 B4GALT1 SPARC ACTG1 EPS8 CACNA1S DHX15 MYOM2 PPP3CA TCAP NR2F2 GJA1 PGAM1 PDLIM3 HRC SUCLA2 EZR GAPDH COL1A2 SGCA MYOZ1 EEF2 HSPG2 TMOD4 ENO3 ANKRD2 RHOQ MYH1 GNAO1 MYOM1 MYBPC1 PARVA RPS15 ARPC4 STBD1 FHL1

Column: ijbsv12p1010s5.xls-Correlated_cis-NAT_and_isoforms-SA_gene_name
Caption: Supplementary Data 4  Click here for additional data file
Genes (179): SYTL2 NCOA7 RAMP1 PAFAH1B1 TMPRSS9 MTX1 COG1 AP1G2 ACACA TBC1D4 SMG6 TSC2 CLCN3 RBM39 MGLL TUT7 INO80 MYBPC1 SAMD4A AGL MIPEP HECTD1 ORMDL1 LCN2 PSMB7 NR2F6 SEC22C TOPORS SLC4A2 ELK4 APP PCCA TCF25 NARF AKAP12 PFKM HNRNPA2B1 NR6A1 ACOT8 ATP2C1 ATP2A2 SCO2 PHF8 PDSS1 TNFAIP1 SPAST UEVLD COL6A3 SYCP2 SPOPL TBC1D12 SBF2 ERGIC2 NAGLU SCFD2 RABGAP1 KIF22 PCIF1 SAMD4B ZBP1 SRCAP ZNF583 KLC2 ITSN2 L2HGDH MLH3 RICTOR TTC7B WDR45B ERO1A KDM5A MLH1 DST CAPZB PEDS1 ZNF335 F11R ZNF839 FUNDC2 TRAPPC2 ARGLU1 JPT1 PPP2R1B AMOTL1 METTL3 SUGP2 ZFYVE16 SERINC4 NCOA1 MICU1 POLR3H WNK1 MAMDC4 RBM25 ACSL1 HES1 RAPGEF1 PSMD2 COPB2 PTGES2 KLHDC2 LHFPL2 SPIN1 HNRNPH1 PSIP1 CFAP36 EIF5B ADGRL2 DNM1L TMEM126B CPSF6 ADAMTS9 MACF1 TMOD3 ALDH2 NGLY1 NUDT2 ITGA2 STIMATE PKD1 COPG2 CIT CAPN3 KLHL41 NUDT9 WDHD1 EYA3 PKM TBCD LRRK1 PPT2 KCNB1 RNF123 FDX1 NPLOC4 HEATR1 CAMK2G LIN37 FSD2 FLNC DBP SPATA7 CLCA2 KLF12 GHITM PRPF40B TCTN1 CDKN2AIP FBP2 P4HA1 TXLNB XIRP1 EIF4A1 ME3 CCNH FDFT1 SH3PXD2A ARHGAP31 MPHOSPH8 UBR4 TIAL1 PKMYT1 PIK3IP1 HEXB SPAG1 TRPC4AP CARM1 BTBD10 PLD3 SORT1 BIN1 HNRNPAB APLP2 CHUK R3HDM2 BTBD2 EIF4EBP3 P3H1 PDCD6IP
